Source: Rummagene, which extracts columns of genes from supplementary tables. Genes are given as human symbols even where the study used another organism, and not in the table's order.

Genes (58): CCR4, CXCR3, BTLA, NRP1, PDCD1, CD9, CD226, KLRK1, CCR2, TIGIT, MME, CD19, CD274, CD8A, SELL, THBD, ICOS, PDCD1LG2, CD244, NT5E, CTLA4, IL7R, CD14, CD24, NCAM1, CD27, CD34, CD33, ENTPD1, B3GAT1, CD69, CEACAM8, LAG3, TNFRSF4, ICAM1, CD86, CLEC9A, CD58, CCR6, CCR5, DPP4, CD93, CD38, CXCR5, CD40, SLAMF6, IL3RA, SIGLEC1, FCGR1A, CD4, ITGAE, CD28, KIT, KLRB1, ITGB1, CD163, CD36, CD5
Column: ppat.1011051.s003.xlsx-Top20_ADT-gene
Caption: S1 Fig and **S1 Data**  List of cluster annotation on single-cell RNA sequencing data.Top 20 oligonucleotide-conjugated antibodies (ADTs) and genes on each cluster.(XLSX)  Click here for additional data file

Genes (368): EEF2, HBA2, JUNB, MT-ND6, RPS28, MT-ND5, PPBP, TYMP, KRT1, CMC1, SEC11C, IL7R, FCER1G, DUSP2, RUNX3, HMGN2, TK1, MYOM2, LILRA4, PLP2, ARL4C, ADAM28, FTL, KLRG1, ABHD17A, LYAR, TNFRSF13C, ISG15, FYB1, HBB, SLC4A10, GIMAP7, S100A12, SELENBP1, BCL11A, CTSS, ELOB, HBA1, GNLY, SERPINB1, AP3M2, CLEC9A, CD3D, PIK3IP1, KLF2, HSP90B1, OXNAD1, HES4, ITM2C, RGS2, MAL, TIGIT, TCF4, RPS26, HCST, GAPDH, FCER2, IFI30, H1-3, ERN1, MAP3K8, UBB, FCER1A, LMO4, PRKAR2B, EEF1A1, PRSS57, FKBP11, CSTA, MT-ND3, ANXA2, TSC22D1, C1orf54, EGFL7, PDIA4, IL2RB, PASK, SLC25A37, EEF1B2, GLRX5, AIF1, NCOR2, CPVL, KLRD1, TREML1, NKG7, MAP3K7CL, NUCB2, CDKN1C, S100A11, NKTR, SPOCK2, PF4, CD8A, PPIB, SMC4, C12orf57, GZMH, CEBPD, KLRB1, TCL1A, SNCA, GZMK, RPS6, SPTBN1, CLIC3, LYL1, ARHGAP15, RPL4, CXCR4, TUBB, LYPD2, MACROH2A1, IFI6, STAM, S100A9, COTL1, BLK, TTC39C, GZMB, LDHB, VIM, TYROBP, CD69, CD63, RORA, FOS, RTKN2, CAVIN2, CXCL8, G0S2, MT-ND2, DUT, TOP2A, PSAP, RPS25, MS4A1, F13A1, YBX3, NPM1, TUBB1, SOX4, PCLAF, COX7A2, DCAF12, NASP, TNFRSF18, SEC61G, FCGR3A, CD247, TUBA1B, CST3, CLDND1, SRSF11, RPS5, TUBA4A, SPON2, ALOX5AP, S100A8, FXYD7, PGRMC1, GZMM, CD3E, JUN, HLA-DPA1, CCL5, CD99, TRAT1, RPL39, RGCC, PDE3B, NAMPT, DDIT4, MT-ND1, MT-ND4L, GSTK1, KLRF1, APP, BASP1, LST1, ISG20, NCOA4, RGS1, MS4A7, IRF8, SPARC, C12orf75, BRD7, GP9, CTSZ, GPR183, HLA-DQB1, SPINK2, CCDC50, NCR3, MT-ND4, TNFAIP3, ZNF331, SUB1, LYN, DNASE1L3, C5AR1, FKBP8, CA1, ARID5B, SLC25A39, CCR7, HNRNPH1, TRABD2A, GNG11, DDX17, MZB1, PAX5, LGALS2, HLA-DMB, SPI1, IRF7, DDAH2, CTLA4, RPS4Y1, GYPC, H2AZ2, MKI67, RETN, FOXP1, ATM, TCF7, LUC7L3, MT-CYB, MS4A6A, LTB, PPP2R5C, ITGB1, PIK3R1, GZMA, HBD, MT-CO2, ZFP36L2, MNDA, CTSW, HMGB2, DERL3, EBPL, CD27, CPNE3, UGCG, TMEM176B, CD2, DUSP4, CYTL1, H2AZ1, ALAS2, H4C3, MARCKS, LITAF, CD40LG, PLD4, HLA-DRB1, ETS1, CD3G, CCL4, CD14, IFI27, LCK, IFITM3, IFITM2, STXBP2, HLA-DRB5, CD8B, STMN1, CD1C, AHSP, CD74, CLU, C1orf56, RPS12, ATP5F1E, HMOX1, KLRC2, SNX3, PDE4D, KLRC1, LYZ, WDFY4, PRF1, SYNE2, MT-CO1, IFI44L, LEPROTL1, SERPINF1, TRADD, SH2D1A, CST7, CCL3, VPREB3, NELL2, NOSIP, MX1, PTGDS, CLEC10A, SMDT1, HOPX, MT-CO3, INPP4B, ANKRD28, PHACTR2, HLA-DMA, GATA2, XCL2, IL3RA, RCAN3, TPM2, GATA3, JCHAIN, LEF1, CD79B, POU2F2, PCNA, PPP1R14B, NRGN, HLA-DRA, ITM2A, RHOC, AREG, XAF1, XCL1, MT-ATP6, RGS18, CFD, HLA-DPB1, IL32, TNFRSF17, ACTG1, APOBEC3G, SARAF, RALGPS2, IFITM1, RPS27, HLA-DQA1, SELL, MATK, AQP3, MYL9, MT2A, SLC11A1, FOXP3, RPS18, H2AC6, CD7, CD37, SERPINA1, ID2, FGFBP2, PMAIP1, BANK1, CD79A, SAT1, FCN1, TYMS, S1PR4, IL2RA, CDK6, FHIT, HBM, THBS1, FAU, LGALS1, VCAN
Column: ppat.1011051.s003.xlsx-Top20_Gene-gene

Paper: PMC10228810
